Source: Rummagene, which extracts columns of genes from supplementary tables. Genes are given as human symbols even where the study used another organism, and not in the table's order.

Genes (5): TLR9 CSF1R CD40 MIF TLR3
Column: KONI_11_2127284.nxml--Target

Paper: PMC9543025
